Paper: PMC11318672
Gene lists read by software from the paper's tables and supplementary files (Rummagene). Names were converted to human gene symbols, whatever the organism studied; row order is not kept.

Column: JCB_202304031_SourceDataF1.pdf-0-REEP5
Genes (7): REEP2 REEP3 REEP4 REEP6 RTN2 RTN3 RTN4
